Source: Rummagene, which extracts columns of genes from supplementary tables. Genes are given as human symbols even where the study used another organism, and not in the table's order.

Genes (24): ACSL3, ACSL6, ACTB, BAX, BID, CASP9, DDIT3, ELOVL6, FASN, FOXO3, GAPDH, GPX1, HSPA1A, NANOG, NFE2L2, NOS2, PA2G4, PPARG, PPIA, PTGS2, SALL4, SCD, SOX2, TXNRD1
Column: 13072_2017_171_MOESM2_ESM.docx-0-Gene
Caption: cDNA was preamplified in a mix containing all TaqMan assays (see Additional file **2**)  Additional file 2. Transcripts analyzed to determine the correlation between DNA methylation and RNA expression

Paper: PMC5757301
